Paper: PMC12642581
Gene lists read by software from the paper's tables and supplementary files (Rummagene). Names were converted to human gene symbols, whatever the organism studied; row order is not kept.

Column: media-3.xlsx-supplementary_Table_1A-gene_symbol; media-3.xlsx-supplementary_Table_1A-IPA_gene_symbol
Genes (35): EPHA2 CLK1 SRSF6 HNRNPD ZNF891 KLF4 SOCS3 BANP DNAJB1 RHOB SRXN1 ZNF33A BCS1L WSB1 CYP1B1 SLC37A1 MEIS1 WDR13 JUNB UPF1 MYC RGS2 SLC2A3 PNRC2 ENC1 SRSF5 ALDH1A3 ZNF445 GSTA4 HNRNPH3 KLHL25 HNRNPDL AKAP17A TOB1 KLF6

Column: media-3.xlsx-supplementary_Table_1B-gene_symbol
Genes (547): MLEC RGS2 RIC8A PFKP TPH1 PUS7 SDC4 OSGEP RBM41 ZSWIM4 UTP14C TCEAL9 SERPINA1 CCND1 SLC7A8 TMEM14A PNISR TRIM11 EIF4A2 ZFYVE27 H2BC9 MYB TYW5 BRI3 TRIM21 MVK ANKRD37 COX11 PFAS MDC1 KNTC1 ZNF773 SLC9A9 HNRNPH3 RABGAP1 DLGAP5 ZNF394 WRN PAN2 EWSR1 LIMD1 IL1RN SBNO2 ZFHX2 SFXN5 EXOSC9 ELAC2 KIF24 GPRC5A H4C8 MMD SNRPN APOL4 SLAIN1 HROB MAFF TMC7 LRP12 OSBPL9 FKBP4 RASSF4 JAG2 KHDRBS3 TM4SF1 ID1 KIF23 CEP78 LRIF1 CYP1B1 METRNL GTF2H2 PPP3CC NPLOC4 VSNL1 ZNF526 BCS1L SMARCD1 PLOD3 ITGB7 AMZ2 IGBP1 E2F6 PCGF6 CCDC120 INCENP SPDL1 AIP ADPRM CEP290 CROT RHBDF2 GDI1 SHB FASTKD5 DNA2 TRAPPC2L VPS33A ZNF467 KIF15 ARVCF TFRC ELOVL4 RMP64 FOS RIN3 TICAM1 PRMT2 ATR ELF3 TRA2A SLC25A13 PLK1 AQR KRT23 KLHL21 GCFC2 CDPF1 PLK4 ST14 USP21 DUSP4 OXNAD1 LIPT2 TAF5L NARF SLC37A3 DERL2 TXNRD3 TRIM72 MIB2 SFXN3 SMC2 CAVIN1 ZNF292 HSP90B1 SERPINH1 TRIP10 SAP30 KAZALD1 EPHA2 ZFTRAF1 CLU CEACAM7 NUP37 LEPROTL1 LMOD2 BCL10 PNPT1 RBBP8NL PCCB TMEM260 DAZAP1 SLC38A7 EMP3 KYAT3 H2AC6 DPH5 SMIM29 TNK1 IL17RA NOL6 PITPNB SUFU BRAP PLAAT4 RARG PBK MCC MTDH FECH ERO1A ID2 ANXA5 ZFYVE19 ZC3H6 KPNA2 ZWILCH CCNF DTD1 PRR5 NUCLEOLIN TNNI2 TMEM218 GPR37L1 FZD8 GARS1 WNT5B PADI2 SPINT1 PANK4 TLL2 RHNO1 CSF1 WDR43 RAB2B ARGLU1 METTL13 ARMCX1 FSIP1 CDCA3 XRCC5 TPI1 SEMA3F BEND3 BAIAP2 ADAMTS17 FUZ IER5L TRIP13 TMEM98 ALG12 ZNF185 AAGAB IMPACT TTF2 MPHOSPH9 H2BC5 E2F7 IL15RA KCNJ15 PSMB9 CYP3A5 RBM14 FLOT1 NAA35 TNPO2 IL33R NCAPG MOB3A PLA2G3 HASPIN ZW10 AKAP8 COPS3 ZNF862 ATP6V0A4 IRAK1 SEPTIN10 KANK3 DAP3 H2AC20 PER3 CHAF1A KIF20B JDP2 SLC7A2 FBXO2 HELLS CXorf58 SERPINB7 CTSH PIP PRC1 WNT10A VEGFA IL27RA MFGE8 MELK NCKIPSD YPEL3 UBE3D CBX7 PPP1R3F IRF1 ACSF3 GPX8 GDPGP1 SRSF7 GLCCI1 NUP54 DNAAF10 CHAF1B SLC20A2 SMAD6 THAP6 UBR7 EFNB1 NEURL4 DNASE1 TNFRSF14 MTR TAPT1 CYP26A1 KCTD11 BANP NCAPD2 SDF2L1 IFT81 LANCL2 SLC7A1 GPX4 MDK CPAP SLC6A9 INSIG2 GGCX PNPLA6 DYNLL1 FGF11 AFG3L2 ELAC1 TOP1 GJB4 HLF UGT1A1 HNRNPD ALOX15B IFT54 RRM2 MRS2 PRICKLE3 CDC25B GPX2 ELMO1 TDRKH PLB1 TMPRSS6 ADSS1 AP3M2 TUBD1 FAM13B RASSF7 HSD17B6 RRP12 PIGU NECTIN2 ALDH1A3 INSIG1 PLAA PCYT1A KCTD3 RIMKLB DNAJB5 GNG2 SP140 AARS1 SLC4A11 SLCO2A1 PLOD1 D2HGDH GPR68 ACTG1 IRF5 FBXO46 PARD6G STXBP3 NUP160 BNIP3 MKI67 PPDPF H2BC12 POLR3B SIX5 FH TSSK3 FAM20C CRELD1 UBFD1 BCL3 ASNS PDCD7 ADCY4 HSPB1 SQSTM1 TNFRSF12A FBN1 ATG4A GSTK1 MPV17 METTL3 SWT1 PPP1R3G SKAP2 NUFIP1 GART SRSF2 CYP2U1 ABCC10 UNC45A SLC7A5 IRF9 SLC36A4 STIL RCOR2 PTPN6 VPS39 KLHDC7A ABCF2 MEIS3 DNAJA1 MEA1 THBD CTPS1 ALDOC KLHL17 HMGCR GCNT2 JUNB CCDC28A APPL2 IGFBP6 ARHGAP27 CEPT1 DDX5 AURKA SLC23A2 SLC25A44 DNAH12 WDR13 HNRNPC BCLAF1 WDR54 SYT2 ID3 RBBP7 SLC1A5 ZNF319 SLC16A3 CPSF6 TAF8 ANGPTL4 CTSD TMPRSS4 PLPP5 CSK SUPT3H SLC31A1 NEK2 GNL3L CKAP2L TOPBP1 FKBP5 TRIB1 HNRNPDL KNSTRN ACTR8 GALE HS3ST1 METTL25B MYCL RTCB TTC38 RAB32 ADGRG2 VKORC1L1 KIF18A LMAN2L EZH2 GNPDA2 CACNB3 DDIAS OMA1 P4HA2 LURAP1L NCAPG2 VWC2 RPS6KA5 EIF4G1 ZNF22 THTPA NKTR HPS1 SUMO3 PLAT FKBP9 TAF4B TMEM176B PSMD11 RBBP9 PARP3 HPS3 ABHD11 UCN KCTD6 TP53INP1 DEDD2 ADORA2B H2BC11 LGALSL TMEM237 RHBDL2 AGR3 FOXO6 PDIA4 CLIP2 EPHX1 TRMT11 AKAP8L KIFC2 KIAA1549 BPNT2 P4HA1 GFM1 RSRP1 TPD52 DDX46 GINS3 CCNI ZFP36L1 LGALS3 DQX1 HSF2 AARS2 CENPN HSPA8 USP11 ZHX3 SERPINB9 RAB12 IGF2 KRT19 RHPN1 ACER3 WIPI1 RRM1 AGPAT1 SACK1E CEP295 SH3RF2 CELF4 PACRGL BMP4 MAN1C1 RBMS2 RHCE CCDC171 ZSCAN5A WNT7B NCAPD3 TMEM54 SLC66A2 SEPHS1 GTF3C2 TENT5A TCF19 OVGP1 SLC13A2 UBE2L6 HMGCS1 ABCA12 PPP1R11 CPPED1 CCDC66 CORO2B RDH11 LYRM1 STMN1

Column: media-3.xlsx-supplementary_Table_1B-IPA_gene_symbol
Genes (562): NUCLEOLIN SFXN3 GCNT2 NKTR CTSD CACNB3 ZFP36L1 SNRPN COX11 AARS1 ALOX15B WNT10A WIPI1 ANXA5 IRAK1 CCND1 NCAPG SLC9A9 DLGAP5 SLC16A3 PCCB ARGLU1 TNFRSF12A IMPACT TAF8 FBN1 UNC45A POLR3B TP53INP1 EWSR1 ZC3H6 PANK4 KNTC1 PLAAT4 RHPN1 GART METRNL GPR68 NCAPD2 GCFC2 TTF2 GPR37L1 TCF19 ZNF467 IL33R SLC13A2 PCYT1A SLC36A4 AKAP8 ABHD11 DDX5 DNASE1 SEPHS1 SLC7A1 ADORA2B TNFRSF14 GSTK1 RASA4B H2BC11 FBXO2 UBE3D HPS3 DNAH12 STMN1 FKBP9 TRIM11 HROB KIF20B PADI2 FOS MRS2 CSK H2AC20 KCTD11 RBMS2 H2BC9 RPS6KA5 GTF3C2 EMP3 SMAD6 CEP295 ATP6V0A4 SUFU DHFR CTPS1 SLC25A44 NUP37 ZNF607 ACTR8 WDR13 TLL2 SLC6A9 MIB2 TUBD1 UBR7 METTL3 LRIF1 TAPT1 SLC1A5 PITPNB KCNJ15 RBM14 ZNF526 FKBP5 BCS1L NUP54 TATDN2 KPNA2 ALDOC CCDC66 PARP3 VPS33A PPP3CC NCKIPSD JUNB THAP6 NCAPD3 RAB12 ALDH1A3 SERPINH1 TAF4B HSPB1 TRAPPC2L TTC38 CROT MYB HS3ST1 ADAMTS17 IRF1 TPH1 CXorf58 SMC2 HELLS THTPA MVK HNRNPC KIF23 LGALSL PCGF6 FLOT1 LIMD1 HMGCR THBD WNT5B WDR54 CPAP KCTD6 GINS3 E2F6 SLC25A13 ZNF862 GALE TXNRD3 COPS3 CTSH RASSF4 SKAP2 PIP PBK CCNF TNK1 SP140 LRP12 PNPLA6 TOP1 TFRC GNG2 SERPINA10 GPRC5A TNPO2 WDR43 BPNT2 ANKRD37 ZSCAN5A EPHX1 PLOD1 KNSTRN XRCC5 BCL3 SEMA3F ZFYVE19 OVGP1 RIN3 E2F7 TMPRSS4 SFXN5 MPV17 INSIG2 PPP1R3G KRT23 FSIP1 EIF4A2 SAP30 MPHOSPH9 UBFD1 GJB4 EXOSC9 MTDH FBXO46 METTL25B H4C8 SBNO2 PLAT CYP2U1 UTP14C ZW10 ADCY4 SERPINB9 ZFTRAF1 AFG3L2 IGFBP6 SPINT1 KRT19 SLC7A8 ASNS ITGB7 OXNAD1 PSMD11 VKORC1L1 FOXO6 RSRP1 OSBPL9 FAM20C H2BC12 AGR3 CDCA3 HSPA8 CKAP2L TRIM72 DUSP4 NARF SDC4 JAG2 ARHGAP27 VSNL1 SUPT3H MCC MEIS3 HSD17B6 DYNLL1 RAB2B GARS1 SPDL1 OSGEP ID3 USP21 RHBDF2 CEPT1 DQX1 MTR GNL3L NOL6 SAMD1 ZNF185 ADPRM HASPIN CHAF1A HSPE1 RRM1 ZNF22 SLC4A11 ATG4A ZNF292 ZFHX2 KHDRBS3 METTL13 TMPRSS6 OMA1 RGS2 RIMKLB RDH11 CBX7 CYP1B1 SLC23A2 PLAA H2BC5 LIPT2 PRC1 MDC1 TSSK3 PSMB9 TENT5A INCENP LANCL2 TYW5 EFNB1 RTCB KANK3 CCDC28A CFI DERL2 HLF RCOR2 IRF9 PLA2G3 RABGAP1 TRIB1 FZD8 PPP1R3F INSIG1 BRI3 KIF18A SRSF7 EIF4A1 CCDC120 IL27RA AURKA WNT7B GLCCI1 ABCF2 CSF1 D2HGDH GDPGP1 KAZALD1 CEP290 HNRNPDL RIC8A IL1RN AMZ2 TRIP13 AIP SLC37A3 CRELD1 RBM41 PLK4 STIL MELK TNNI2 KCTD3 KIF24 RBBP7 FAM13B TMEM54 NCAPG2 TMEM98 UCN CDPF1 CENPN KLHL17 PARD6G PRMT2 ERO1A RRM2 IER5L LMAN2L HSP90B1 DNAJB5 SRSF2 PLOD3 MFGE8 AARS2 APOL4 TPI1 ELAC2 TICAM1 DKKL1 BANP IFT81 TPD52 ZNF319 ABCA12 TRMT11 APPL2 DAZAP1 FGF11 KIF15 CPSF6 DEDD2 RBBP9 KIAA1549 CPPED1 PLB1 HPS1 FKBP4 SLC7A2 LGALS3 MLEC PER3 GPX2 RBBP8NL MAN1C1 AAGAB ALDOA TMEM14A BMP4 TRIP10 ZNF773 SIX5 H2AC6 IL17RA EZH2 PACRGL PFAS BEND3 PDCD7 BNIP3 BRAP RASSF7 EIF4G1 RMP64 ST14 PTPN6 SLC20A2 ZWILCH PPDPF RAB32 PRICKLE3 GPX8 YPEL3 PNPT1 CCNI CLIP2 ALG12 HNRNPD SACK1E CEACAM7 BCL10 NPLOC4 USP11 TRA2A SUMO3 TRIM21 PFKP KYAT3 ID2 MDK DAP3 PSAT1 DPH5 CRELD2 IFT54 ZSWIM4 ABCC10 SERPINA1 GFM1 HSF2 NEURL4 UGT1A1 LEPROTL1 BCLAF1 SMIM29 FH DTD1 TMC7 VEGFA CCDC171 IGBP1 ARMCX1 SEPTIN10 ATR MAFF DDIAS PNISR PPP1R11 MYCL DNAAF10 ELAC1 LYRM1 SMARCD1 PDIA4 PRR5 ZFYVE27 SHB PUS7 LMOD2 CYP26A1 CLU ADSS1 GGCX NUFIP1 PIGU P4HA1 SLC66A2 SYT2 VPS39 ZNF211 NUP160 SDF2L1 TM4SF1 GDI1 TMEM237 PLPP5 ADGRG2 AQR EPS8L1 ELF3 SLCO2A1 DDX46 TMEM176B HNRNPH3 SLC7A5 IRF5 PAN2 AKAP8L UBE2L6 TCEAL9 SERPINB7 RRP12 TMEM260 CHAF1B GTF2H2 MOB3A ACER3 KIFC2 CELF4 HMGCS1 ARVCF FSTL3 FECH NEK2 MKI67 CDC25B ZNF394 STXBP3 CORO2B LURAP1L TTPA ACSF3 MEA1 ELMO1 SLC31A1 ELOVL4 MMD SH3RF2 ANGPTL4 HMGB3 PLK1 TDRKH SQSTM1 ZHX3 WRN AP3M2 JDP2 CAVIN1 BAIAP2 DNAJA1 KLHDC7A KLHL21 VWC2 IGF2 RARG GPX4 SWT1 SLAIN1 EPHA2 TAF5L ACTG1 P4HA2 GNPDA2 SLC38A7 AGPAT1 FUZ TOPBP1 IL15RA FASTKD5 ID1 RHNO1 CEP78 NECTIN2 CYP3A5 NAA35 DNA2

Column: media-3.xlsx-supplementary_Table_1C-gene_symbol
Genes (658): CAMKK1 SYT2 FLNA SMOX COL18A1 CA12 TEF RGS12 TSPAN19 LGMN EFCAB10 TUSC2 SPARC ISCA1 TBC1D5 GARS1 IL36G KANK1 CRYBG2 TMEM138 LZTFL1 WDFY2 PLAU DNAJA1 ZNF362 MICALL1 ELOF1 PKIB PDIA4 NAPEPLD CCNG1 SWT1 MICAL3 CYP2S1 PRKAB1 KIF20A IRAK1BP1 PLAAT3 MORN2 ZC3H4 KRABD4 CLXN LYPLA1 PLBD2 HIC1 TMCO1 DOC2B TMEM184A CETN3 NBEAL2 ARHGAP23 GRB7 CCDC134 CDH3 FOXP4 PGBD2 UQCRB UGDH ACTR3B AGR3 PPP1R3C RNGTT NOTCH3 PLCE1 HIP1 SUPT6H MAP3K19 RAB2B ELAC2 ASAP3 AADAC UBE2D1 AMOTL1 RSL24D1 TP53INP2 RNFT1 SFN FOXO6 EFHD2 ABLIM3 NPC1 FOXO1 SEC22B JARID2 HNMT CRTC1 MCC PFDN4 ADORA2B PCDH19 SLC9A1 CLSTN3 SHB HYOU1 INF2 TUBD1 LRRC4 PEX11A ABITRAM ATG4C FBXL7 TFCP2L1 MYADM RTKN PRR5L PRRC2C GEM SPATA7 OSTC ITGA6 HR CTTN CHERP PIP5K1B PLA2G4E ZMIZ2 CRTC3 NINL SPRY1 SLC20A2 MINK1 RANBP17 MYC ITGB5 TENM3 TSPAN7 FSTL1 INPP5J LUZP1 IRF2BP2 PHKA2 IFT46 PMEPA1 ELL3 B3GNT3 RHOT1 ARVCF NDST1 STYK1 DHRS13 DOCK6 CHCHD3 OSGIN1 AKAP14 CNN3 KCNN4 AMIGO2 LTBP4 LRRFIP1 LRRC8A IL4R FAM216A SCG3 C1D ITPRIP SLC39A2 NECTIN1 FBN1 PLA2R1 LCP1 NRIP1 EIF4G1 POC5 CLDN23 HES2 TOP2A IGF2 SNRNP48 TMEM254 EPHB6 CAPSL MYO1C WDR12 OPLAH LAMB3 ZNF609 NFIC NT5C3A BRMS1L SLCO3A1 CCDC120 LDAH VPS29 PLXNA2 GOLIM4 HERPUD1 NGEF ORC4 AXL PMS1 NARF LMNA ANKRD13D PDZRN3 MRGBP CCDC81 MYH9 NOD1 DGKA PRRG4 HSPA8 DNMT1 PSMA3 SLC36A4 FBXO32 COL4A2 PTK2B MMP13 LANCL2 FAM174A IRAK2 SYNJ2BP TCAF1 REXO1 FGD2 BNC1 PYURF ZBTB16 CIMAP3 PER1 ARMCX1 ERRFI1 TSC2 GATAD2B MAP2K3 KLHL41 PSMA6 AFAP1 CDK5 DDO CDKN1B NFX1 PFKFB4 AGRN TMEM165 NDUFC2 MLF1 GATA3 KIF7 USP11 JADE2 TMEM263 EVPL SRC LRP4 FERMT1 WNT5B E2F3 NKTR BCAR3 GET1 MYO18A AHNAK2 STXBP6 CX3CL1 MBD5 SOX9 CCNG2 FBLN1 SLC25A19 CEP250 MKI67 KANSL3 RAB38 IFTAP ABI3BP IGSF3 ITGA3 RRP8 MAP3K6 MANF KRT5 SAP130 PPM1E SLC6A9 CCDC160 KMO ELK3 CD44 PDE9A RAB12 APCDD1 RIMS3 SERPINB5 POLD1 ABL2 PIERCE1 RSRP1 BCAP29 RASSF5 CALD1 MLLT3 SMARCD1 CAPZA2 ITGA2 IQCB1 ADAMTS1 GPC1 CYP26A1 MRPL13 SNRPG ARL6 PTPN23 AKAP8 PAIP2 FOS ZNF596 KCTD9 GPRC5A GPR146 PCDH7 IPMK CLBA1 USP13 GRK6 KAT7 RAB23 TIAM1 DUSP6 TXNL4B GBP6 GON7 ZDHHC8 IFT25 DSC2 SON POC1B TRIB1 RBM6 LANCL3 PTPRR SCARA3 NUP214 TICRR UBE2W PEX11B TMEM26 TSPAN9 NIPAL1 HDHD5 GALNT18 TLN1 TCTN1 HSPA5 DSG3 CYP26B1 CSPG4 POMP NOS2 SLC38A5 LNX1 SIPA1L2 BRD4 TMEM212 SEMA4B PRRC2A WIPI1 TIAM2 MSN FBXO10 ZNF629 LAMA3 SLC8B1 ETS1 SOBP SMURF1 SYBU NCAPH MOB4 MT-ND5 TXNDC9 PTTG1 CDC25B TNS2 NPNT CBX4 ZBED8 LRP1 SP2 HOOK1 TMEM50B MDM2 MIGA2 SGSM1 CARD10 ADPGK ARL11 STARD3NL CCDC85C ZNF236 UNC5B TCEA3 ZNF816 PHLDA1 BAG3 PRKCD HSDL1 PLEKHG5 NOL6 UGT1A1 HEY2 ETV5 HK1 OAS1 RAP1B PCYT1A GSDMC JUN MARVELD1 SLC7A8 IDH3A KDM6B HSP90B1 SERPINE1 DYNLL1 ZNF772 TXNL1 COL12A1 PIM2 ABTB2 MRPL42 AQP3 NCAPG CCDC82 INTS8 KRT16 RRAS2 CHST15 IAH1 HSF2 SPRED2 LXN NISCH ARHGAP26 FAM110C KMT2B DDN GSE1 APOOL CKAP4 NRP2 PARP8 ZNF589 IRF1 PDPN ANKRD26 SH3BP4 BOD1L1 SGSM2 SLC36A1 PRICKLE1 EDARADD MNS1 NGFR KGD4 RNF138 PKP1 SPCS1 BHLHE40 BMP7 DNAJB4 NARS2 VDR PDPR NMI ACOT11 SETD1B USP36 FKBP5 TRMO COL4A4 GPATCH2L LAMB1 CSPP1 ARHGEF5 C5AR2 KAT6B TNS4 LRTM2 DNAJC18 BYSL BCL10 LENG8 ELMO1 HAS3 B4GALT1 CAVIN2 CDH6 RIOX1 MTMR4 INO80 EPHB2 ABHD3 EHD3 SAP30 EFNB1 PLEC BMP2 PHF5A FAM20C SLC22A17 SC5D TMEM201 INSIG2 DTWD1 CLN8 LRRC27 LYZ SYNGR1 GPRC5C TLNRD1 MAPK8IP3 TNFRSF1A DYNLT5 SMAD3 PPRC1 INHBB NR1D1 BTF3L4 HNRNPD SCNN1G KCNS3 IFT57 PLSCR1 SAMTOR SRXN1 LOXL2 COX11 PLEKHM1 TMPRSS2 FAM131A CCNC ALDH1A3 MTRF1 CDC42SE1 PROM2 PODXL ROR2 SF3B6 PEX3 RPL9 PRPF40B EFEMP1 NMT2 FOSL1 NFU1 CDH13 LRRC8C MUTYH TOP1MT TMEM167A ITGB4 ID1 ZNF555 JUP ENKD1 CFAP36 RIPOR3 THRAP3 NCAPD2 RARB SLC7A5 DNAAF6 TRIM29 B4GALT5 ID3 DNAJB9 HJURP RCN2 TPX2 ALAS1 CETN2 KIF2C MMP28 MYO3B CNIH3 GOLGA7 NUDCD1 PHOSPHO2 MTCL2 APOO COL17A1 COL5A1 DNAAF2 LARP6 RBIS NCOR2 THBD CCDC181 CEP83 PDE4A PPID COL3A1 LPAR1 HBEGF OXNAD1 MXI1 BANP EGR1 PSMB8 ARL4C CACYBP HLF NUAK1 TTC8 MED30 NAV2 CHD3 SRP9 CENPF PGM3 LZTS3 H1-0 SPAG16 PLCD3 METTL3 WASF2 IRS2 UBE2A FRMD8 KLF7 PIH1D2 MMADHC SDC4 PLEKHM3 PLXNA1 SLC7A1 TMEM70 MAT2A SNRPE HSPG2 SRRM2 SELENOT CISD2 SRRM1 ABCA1 FAM13A DAPK2 TGM1 ANGPTL4 PARD6G FKBP9 AHSA1 FAM229B RUNX2 TAF9 LFNG FAM81B MT-ND4L SNX3 ANKH DYNLT3 SDR16C5 KLHL18 NR5A2 VSNL1 DTNB CDK8

Column: media-3.xlsx-supplementary_Table_1C-IPA_gene_symbol
Genes (659): AMOTL1 MRPL42 SCG3 SDR16C5 FBXL7 ARL11 CACYBP RNF138 KCNS3 TXNL4B PLXNA2 BAG3 NCOR2 CFAP36 DOC2B JUP LENG8 BCAR3 NOL6 SYT2 FKBP5 FAM216A KMO PLAAT3 KGD4 SIPA1L2 ZNF629 MYO1C AKAP14 KAT7 NCAPD2 ERRFI1 LPAR1 ITPRIP EFNB1 OXNAD1 SNX3 ARL4C SLC7A5 ZDHHC8 NFIC CCNC LANCL3 IFT57 IQCB1 ABCA1 PTTG1 PRKCD ADORA2B UBE2D1 DDN MAP3K19 SNRPG RIOX1 SLC7A8 AMIGO2 RARB HSDL1 CEP250 NT5C3A LGMN SPAG16 HYOU1 SIRPA EDARADD IL36G NFX1 HES2 SPRED2 BTF3L4 PFDN4 ZNF609 NGEF INF2 SLC8B1 ISCA1 MICAL3 IRF2BP2 CA12 DTWD1 RASSF5 MTCL2 GEM SP2 RTKN CEP83 CSPP1 IFT46 RSRP1 TXNL1 FBXO10 NUAK1 CAMKK1 RNGTT FERMT1 HSPA5 PGM3 PARP8 TMEM263 TUSC2 IRAK2 PRKAB1 SMARCD1 MYO9B PLEC GSE1 WDFY2 ZMIZ2 TNFRSF1A CLBA1 AKAP8 ALAS1 DTNB DYNLT3 RBM6 SRRM2 BANP CDH3 LRTM2 ATG4C ARHGEF5 NOS2 ABLIM3 SMURF1 ZBED8 RUNX2 KRT6A LNX1 PRRG4 CAPSL GPATCH2L LARP6 CHCHD3 ORC4 ZNF710 PODXL LRRC8A TMEM165 MYC MAP3K6 PGBD2 LAMB3 RIPOR3 NMT2 NPNT LRP4 POLD1 TMEM254 FAM13A NR1D1 TCAF1 EPHB2 SFN LTBP4 ELL3 TRIB1 CCDC82 NUDCD2 CARD10 CBX4 ARHGAP26 KIF2C LRRC8C EHD3 UBE2C GPR146 INTS8 TFCP2L1 WNT5B UGT1A1 LMNA ZNF772 TCTN1 SYBU H1-0 ANKH EVPL SYNGR1 RAB2B ARVCF CLXN DOCK6 PRR5L DNAJB11 USP36 ADAMTS1 FRMD8 CCNG2 PTK2B MICALL1 LDAH MKI67 B3GNT3 CNIH3 PCDH19 TPX2 AHSA1 KIF7 C1D SLCO3A1 GBP6 TCEA3 TSPAN9 CISD2 TENM3 ELMO1 MINK1 CCDC134 CYP26B1 IAH1 PLA2G4E TIAM2 ZNF517 TMEM50B CDK8 TIAM1 PPRC1 EIF4G1 BNC1 B4GALT1 TOP1MT PPID HSPG2 MLLT3 PARD6G HSF2 BCL10 METTL3 ZNF589 FKBP9 FBN1 ANKRD26 STYK1 PEX11B RANBP17 TP53INP2 SRXN1 ELOF1 PSMC6 CALD1 SGSM2 PAIP2 OAS1 PLPP3 IL4R SCNN1G DNAAF2 TLNRD1 MTMR4 FAM229B BOD1L1 RAB12 SC5D USP11 CRTC3 CDC25B SPARC HIP1 AQP3 TTC8 WIPI1 RCN2 KCTD9 NAPEPLD FAM81B EGLN2 COL4A2 PFKFB4 PHKA2 NPC1 AGR3 CENPF SLC38A5 ITGB5 CRELD2 RGS12 MAP2K3 LAMA5 TMCO1 WASF2 VSNL1 NARF ELK3 COX16 TMEM26 KDM6B FBXO32 SMAD3 UQCRB ANKRD13D ZNF596 WDR12 MORN2 SCARA3 INSIG2 MANF MUTYH GOLIM4 HR UNC5B NUP214 ACOT11 MYCBP MMP28 PLEKHM1 CDC42SE1 CCDC120 GON7 VDR GPRC5A HK1 MBD5 SMOX MMADHC OSTC PKIB CDH6 ZNF236 CRTC1 CHERP ETS1 JUN TMEM212 PTPN23 TNS2 ITGB4 BRD4 IRF1 LAMB1 KIF20A CDH13 NARS2 CLSTN3 HLF PPA1 SPATA7 EMP1 SF3B6 ETV5 CYP26A1 ITGA6 SDC4 AHNAK2 ITGA3 FAM20C SELENOT PLA2R1 UBE2A SNRPE LFNG SEMA4B ID1 ABHD3 NMI SLC25A19 E2F3 LUZP1 ABL2 EFHD2 ANGPTL4 COL18A1 COL5A1 MAT2A PLCE1 LAMA3 CFAP90 EFCAB10 C7orf57 NOD1 APOO ZC3H4 NUDCD1 CIMAP3 PPP1R3C TBC1D5 ARMCX1 POC1B ABI3BP NKTR CHST15 PEX3 RIMS3 DNAAF6 TRMO PRRC2C MMP13 PDZRN3 IGSF3 TLN1 B4GALT5 SLC6A9 IDH3A NINL CTTN DNAJB9 NR5A2 SLC7A1 TMEM184A GARS1 AXL PCDH7 BMP7 NGFR SNRNP48 GOLGA7 CX3CL1 PSMA3 MARVELD1 PMS1 USP13 KCNN4 RAB23 AGRN HDHD5 REXO1 GPC1 POMP LZTFL1 AFAP1 IGF2 PLAU PROM2 GALNT18 EFEMP1 PEX11A PIM2 GRB7 HEY2 CD44 PRICKLE1 PCYT1A MRPL13 FOS MTRF1 KLF7 LRRC4 LYZ SLC39A2 DUSP6 PDE4A PHOSPHO2 SPCS1 COL3A1 RPL9 PFN2 TRIM29 LXN DSG3 EGR1 FGD2 IRAK1BP1 MYADM SUPT6H PHF5A HJURP CCNG1 SETD1B IFTAP NFU1 HOOK1 STARD3NL VBP1 GATAD2B KANK1 IRS2 MRPL1 CAVIN2 LANCL2 BHLHE40 CETN2 HERPUD1 ALDH1A3 SLC22A17 PIERCE1 PLCD3 NIPAL1 COX11 PLXNA1 FOXP4 PLEKHG5 HSP90B1 FAM174A SRC CDK5 IPMK TEF TMPRSS2 DYNLT2B BYSL DNAJA1 CLN8 FOXO6 PDE9A ROR2 SOX9 TOP2A ITGA2 ABTB2 SETD1A LRP1 ZNF362 PSMA6 MYO3B SAMTOR JARID2 RAB38 MAPK8IP3 NDUFC2 EPHB6 TGM1 NRP2 THBD SOBP TUBD1 GRK6 DNMT1 APOOL PLEKHM3 MDM2 FOXO1 ELAC2 NISCH CCDC81 MSN PKP1 AADAC MYH9 C5AR2 ARHGEF4 TMEM167A GSDMC ARHGAP23 UBE2W MRGBP ID3 CSPG4 COL4A4 HNRNPD IFT25 TSPAN19 RAP1B HIC1 KRABD4 BMP2 MLF1 INHBB RNFT1 NOTCH3 MED30 COL12A1 C2orf15 SRCAP SRRM1 NAV2 KMT2B TMEM70 TNS4 PRRC2A UGDH SEC22B RHOT1 SERPINE1 SAP130 CDKN1B APCDD1 NCAPG SERPINB5 RRAS2 BRMS1L PDPR SLC20A2 RSL24D1 FAM131A INO80 PDIA4 HSPA8 INPP5J GPRC5C FOSL1 ADPGK POLR2A MNS1 SON FLNA ASAP3 FBLN1 MCC CETN3 PYURF LYPLA1 SWT1 SPRY1 DYNLT5 RBIS FSTL1 LRRFIP1 KAT6B SGSM1 RRP8 PDPN SRP9 NBEAL2 JADE2 TSC2 DAPK2 SH3BP4 SLC36A1 PIH1D2 PRPF40B HSPE1 CKAP4 ABITRAM CCDC181 CLDN23 LZTS3 PTPRR PPM1E ZBTB16 SLC36A4 PIP5K1B MXI1 DYNLL1 DSC2 VPS29 CCDC160 SHB PHLDA1 TXNDC9 TMEM138 SLC9A1 C8orf76 GATA3 DDO MYO18A HBEGF NRIP1 PLBD2 CYP2S1 NECTIN1 LOXL2 TICRR KANSL3 FAM110C MIGA2 SCOC ACTR3B STXBP6 DHRS13 THRAP3 LCP1 DNAJB4 POC5 HAS3 CCDC85C SAP30 KLHL18 PMEPA1 CAPZA2 DNAJC18

Column: media-3.xlsx-supplementary_Table_1D-gene_symbol_1; media-3.xlsx-supplementary_Table_1D-gene_symbol_2
Genes (73): SAP30 BANP RSRP1 FBN1 FKBP9 DYNLL1 WIPI1 NKTR GPRC5A AKAP8 ARVCF IRF1 ADORA2B TRIB1 SHB SLC7A5 WNT5B FOXO6 CCDC120 UGT1A1 PDIA4 BCL10 INSIG2 EFNB1 ELAC2 HSPA8 HNRNPD VSNL1 METTL3 DNAJA1 COX11 TUBD1 SLC7A8 GARS1 SDC4 HSP90B1 USP11 EIF4G1 SYT2 NARF ID3 ALDH1A3 CDC25B OXNAD1 NCAPD2 SWT1 HLF FKBP5 IGF2 SLC20A2 HSF2 ARMCX1 NCAPG ID1 SLC7A1 SLC6A9 ELMO1 NOL6 RAB12 FAM20C MCC MKI67 RAB2B CYP26A1 ANGPTL4 SLC36A4 PARD6G THBD PCYT1A FOS LANCL2 AGR3 SMARCD1

Column: media-3.xlsx-supplementary_Table_1D-IPA_gene_symbol_1; media-3.xlsx-supplementary_Table_1D-IPA_gene_symbol_2
Genes (74): HLF SLC7A1 FOS RAB2B HSP90B1 SLC20A2 ID3 BCL10 UGT1A1 SLC7A8 CCDC120 SLC7A5 WNT5B SHB NCAPG CRELD2 TRIB1 GPRC5A PARD6G NOL6 EIF4G1 METTL3 SAP30 NKTR LANCL2 ELMO1 GARS1 ARVCF PDIA4 SWT1 HSF2 SYT2 FKBP5 TUBD1 USP11 FAM20C COX11 ELAC2 SLC6A9 NARF THBD FBN1 FOXO6 SLC36A4 ADORA2B VSNL1 MCC OXNAD1 DNAJA1 IGF2 ARMCX1 EFNB1 RSRP1 RAB12 IRF1 AKAP8 DYNLL1 NCAPD2 SMARCD1 INSIG2 ID1 CYP26A1 WIPI1 ANGPTL4 SDC4 AGR3 HNRNPD ALDH1A3 FKBP9 BANP HSPA8 PCYT1A MKI67 CDC25B

Column: media-5.xlsx-supplementary_Table_3B-Gene
Genes (28): PARD6G NUDT16 UBTD2 SNX12 SEPTIN5 DIAPH2 CALM1 TMEM163 B4GALT6 ARMC2 NAP1L3 CES5A TLR5 MEIS1 FAM50B RBM19 GPR50 LSG1 CTSV PAX3 SLC26A9 ARX KCNIP4 TMEM80 ST18 PTPRT FANCC DUSP2

Column: media-7.xlsx-supplementary_Table_5A-Gene_symbol
Genes (80): PARD6G ZNF185 CYP3A5 USP11 IL17RA GPRC5A KIF15 RBM41 ELAC2 CPPED1 ID3 SYT2 ELMO1 WNT5B KHDRBS3 ZFYVE27 PACRGL ADGRG2 OMA1 BMP4 SUPT3H WDR13 MCC GNL3L NOL6 CLU E2F6 SNRPN ZFP36L1 SLC20A2 TYW5 AKAP8 NUCLEOLIN KYAT3 RBMS2 AARS1 MKI67 PPP1R3F ADAMTS17 SLC25A13 EFNB1 IL33R TDRKH PANK4 PRICKLE3 FBN1 BEND3 OSBPL9 CYP26A1 TFRC RARG XRCC5 TMEM14A SWT1 BAIAP2 ANXA5 TMPRSS6 RGS2 GCFC2 GNG2 CPSF6 SKAP2 CACNB3 PRC1 ELOVL4 GLCCI1 IGBP1 DTD1 CXorf58 CELF4 SQSTM1 KNTC1 ARMCX1 MFGE8 WNT7B ACTG1 PFAS SERPINA1 VKORC1L1 NCAPG2

Column: media-7.xlsx-supplementary_Table_5B-Gene_symbol
Genes (147): ABI3BP RUNX2 AHNAK2 SPRED2 MYH9 LZTFL1 WASF2 TSPAN7 DNAJC18 UNC5B COL3A1 COL18A1 SNRPG KCNS3 MYO3B CAVIN2 C1D KRT16 GPC1 EFNB1 LAMB3 SERPINB5 AKAP14 SYBU NFX1 NDST1 CDH6 PLCE1 TIAM2 ROR2 CNIH3 TMEM50B MCC BAG3 RAP1B TIAM1 LDAH CCDC81 B3GNT3 PLXNA1 TXNL1 TRMO CLDN23 CLBA1 CYP26A1 ACOT11 AKAP8 NCAPH IGSF3 LRP4 TMCO1 ACTR3B HNMT FBN1 ANKH ISCA1 ADPGK FBXL7 TMEM26 SMAD3 SOBP RGS12 WDR12 SPATA7 HEY2 IL36G GPRC5A FBLN1 SLC20A2 SCNN1G MNS1 STARD3NL BMP7 ETS1 GEM NRIP1 HSDL1 SYT2 SH3BP4 MLF1 PMEPA1 MBD5 MED30 KRABD4 SAP130 PARD6G DNAAF6 ZNF596 SLC38A5 NOL6 WNT5B PLEKHM3 ZBTB16 CCNG2 ELAC2 ARMCX1 HK1 CETN2 SMURF1 HAS3 CDH13 PKP1 COL4A2 FLNA APOOL TENM3 TAF9 USP11 GOLIM4 LAMB1 CCDC85C SPAG16 SLC25A19 NAV2 CD44 CCNG1 PHKA2 RANBP17 MKI67 NRP2 ID3 NFIC OSGIN1 PPID FBXO10 CETN3 DYNLT3 ARHGAP23 RARB PCDH7 HERPUD1 SWT1 PCDH19 MOB4 TMEM212 RAB23 SFN WDFY2 PLA2R1 MSN PDZRN3 FERMT1 FOXO1 REXO1 CHST15 FSTL1 ELMO1

Column: media-7.xlsx-supplementary_Table_5C-gene_symbol
Genes (122): RPS6KA4 TES SMC1B LDOC1 GRIN3A GLRA2 RGS5 CDC50A MOCS1 ZBED1 FANCC UNC13C GPR173 ST8SIA1 IGF2BP3 TTC12 SMPX CNTN3 SKIDA1 ARID1B PPP2R5D BARX1 TMEM50B TPO EZH1 FTO EIF3H IRF2BP1 CACNB4 SCPEP1 NUCLEOLIN NDUFB7 TYROBP TIPE3 CLSTN2 CLCN4 CAP1 PLA2R1 BAIAP2L1 MMD2 JMJD1C KCNMB4 UNC5D FGD1 PTBP3 ACSS3 TENM3 TMEM255A PIWIL2 SNRPD1 MED10 PGRMC2 CUBN CENPO MYOM2 HEMK2 SRGAP1 ZNF596 MTX2 SLC6A12 SNRPA1 MEF2C ESCO1 TBC1D2 CCL2 ACO1 CHPT1 APOL6 LDB3 TRAF5 ROR1 DDIT4L JAKMIP2 GEM SMOC2 PACRG BICD2 RAB23 SMNDC1 RANBP10 ERG NDFIP1 TUBA8 INPP5D ACKR3 UBE2G2 EEF2KMT RIPOR2 PMEPA1 ZSCAN1 DTHD1 PRICKLE2 NFE2 CTSV UPF3A RBFOX3 NSD1 PLA2G4B PPP1R15A OSBPL2 ADAMTS12 ADO CUX2 FBLN2 CYRIB MRAP CD163 PPID KCNH1 ATP6AP1 RFX2 MCM9 COX18 PNLDC1 STX12 RPS3 GARIN2 PHF8 AQP2 NAA10 VIPR2 EBF2

Column: media-8.xlsx-supplementary_Table_6C-Molecules
Genes (24): TRAPPC4 PSME2 NUPR1 SLC3A2 MRGBP STOML2 DDRGK1 ICA1 KLF15 ENPP3 DEDD2 NME3 NUDT16 IL17RC DNAJA3 INSIG1 IMPA2 WARS1 COXFA4 AASDH ALAS1 GUK1 CHKA ACOT13
